Paper: PMC8898985 (part 5 of 12)
Source: Rummagene, which extracts columns of genes from supplementary tables. Genes are given as human symbols even where the study used another organism, and not in the table's order.

Column: NIHMS1734801-supplement-1734801_Supp_table.xlsx-5B-Hypothalamic_Vglut2_Zfp458_Ppp1r12b_Cacna1e_highest_Neuron
Caption: at WiCell confirmed normal karyotype of all donor lines. Donor meta-data are included in **Supplementary Table 1A**
Genes (129): ABCB4 ACACB ADAMTS10 ADGRA2 AKAP13 ALDOB ANO5 ARMC5 ARSJ ASB5 BFSP2 BMP4 BORA BTBD17 BTK CARF CATSPER2 CCDC152 CCR9 CENPU CEP152 CEP44 CFTR CHEK2 CLN3 CNTLN COL26A1 COL7A1 COL8A2 COL9A3 CPED1 CRLF1 CRYBB3 DPPA2 DSC1 E2F2 E2F8 EFCC1 ENDOU ENPP6 EPCAM EVC F8 FAM111A FAM124B FAM161A FAM222A FAM228A FBN1 FBXO5 FGFRL1 GHDC GLB1L GOT1L1 GPR17 GUCY2F HAS2 HEBP2 HSPB9 IL23A INTS9 KANK1 KAZALD1 KCNV2 KIF18A KIF20B LEF1 LHFPL2 LIMS2 LMCD1 LRCH2 LRRC32 MAPK12 MATN1 MCM2 MICALL2 MPL NCAPG2 NDP NEU4 NKX2-2 NKX3-1 NR5A2 NRM NSUN7 NTNG1 PACSIN3 PCDHGA11 PCDHGA2 PELP1 PIEZO2 PPARGC1B PPP1R18 PRKCH PRTG PTAR1 PTPRQ PUS7 RAB13 RAB29 RAD51AP2 RAD54L2 RARG RDH12 RNF225 SEMA3D SHMT1 SLC27A3 SLC39A13 SOX10 SSTR3 ST6GALNAC1 SUSD5 SVIL SYNE4 SYT2 TAF1C TAF6L TEAD3 TIMP4 TMEM100 TMEM121 TMEM238 TOP3B UHMK1 USP43 VAV3 ZHX3 ZMYND19

Column: NIHMS1734801-supplement-1734801_Supp_table.xlsx-5B-Hypothalamic_Vip_Grp_and_circadian_SCH_Neuron
Caption: at WiCell confirmed normal karyotype of all donor lines. Donor meta-data are included in **Supplementary Table 1A**
Genes (133): ACAD10 ACCS ADAMTS9 ADHFE1 AOC1 ARRDC2 ATP13A4 BACE2 BRCA1 BTLA CARF CCDC14 CCDC146 CCDC88C CCER2 CCL28 CDA CEP85L CFAP44 CLDN14 COL12A1 CSGALNACT1 DDI2 DDX60 DENND4C DEPDC1B DNAAF19 DNAH9 DNMT3B DPYS DSG2 DUSP16 EARS2 EFCAB11 ENTREP1 EVC FAM216B FANCC FKBP10 FMO1 FMO5 FOXB1 FOXO4 GALM GARNL3 GINS3 GJB6 GPR68 GRP GSG1L GYPC HEYL HFM1 HMBS INHBA IQCE KCNJ5 KDM4D KIF11 KIF9 LFNG LMF2 LONRF3 MAP3K11 MAP3K14 MAP3K8 MBD4 MCUB MGAT5 MLH1 MRI1 MSLN MYO5C NCF2 NHLRC1 NKD2 NMBR NOXO1 NPFFR1 NR6A1 NTRK1 OSCAR PCDHGA8 PDE7B PER3 PGAP3 PKMYT1 PLA2G3 POFUT3 PRELID2 PREX2 PROCR PUS7L RAB13 RAB3IL1 RBM20 RBM46 RGS16 RPUSD2 SARDH SCRT2 SEMA4A SFRP4 SH3BP1 SLC16A9 SLC37A1 SLC46A3 SMPDL3B SOD3 SOWAHB SOX5 STAR SUPV3L1 SYT10 SYTL3 TEKT1 TEX15 TMCO6 TMEM121 TMEM81 TNFRSF4 TRIM45 TRMT44 TTI1 TUBE1 ULK4 USP43 VEGFC VIP WDFY2 XYLT1 ZCWPW1 ZP3

Column: NIHMS1734801-supplement-1734801_Supp_table.xlsx-5B-Int_Pvalb
Caption: at WiCell confirmed normal karyotype of all donor lines. Donor meta-data are included in **Supplementary Table 1A**
Genes (141): AANAT ABTB3 ADAMTS15 ADAMTS8 ADAMTSL5 ADGRA3 ADM ADRA1D AGMAT AKAIN1 AKNAD1 AMN ANK1 ANKRD33 ARHGAP15 ASPSCR1 BCL2L11 BPIFB6 BTN2A2 CAPS2 CAV3 CD164L2 CDC42EP5 CDCA7 CDK15 CEMIP CENPA CH25H CHAC1 CLCNKB CORO6 CORT COX6A2 CPLX1 CPS1 CR2 DPYS DRC5 DUSP10 DUSP9 EPHX4 ERBB4 ESRRB ESRRG EYA4 FADS6 FAM135B FAM43A FLT3 FMN1 FRMPD1 GABRD GABRG3 GFPT2 GP5 GPNMB GPR176 GPR3 GPR83 GRHL3 GRIN2D HAPLN3 HCN1 HES3 HES7 HHATL HPSE HSBP1L1 IL5 IL5RA INPP5J KCNAB3 KCNC1 KCNC2 KCNG4 KCNIP2 KCNK3 KCNMB2 KCNS3 LGALS1 LHX6 LMOD3 LRRC38 MAFB MAN1C1 MANSC1 MKX MME MOXD1 MUSTN1 MYADML2 MYBPC1 MYPN NCMAP NECTIN2 NEK7 NFKBIE NGF NOG NPNT NXPH1 NXPH2 OPRD1 OSBPL3 PCTP PDE5A PHLDA1 PLA2G2F PLEKHH2 PPARGC1A PRSS23 PTGS1 PVALB RAPSN RBP4 RND2 RNF144B RPP25 SATL1 SCN4A SGCA SPHK1 SPP2 SPTB SRPX2 STAC2 SYDE1 SYT2 TAC1 TARBP1 TAS1R1 TCAP TGFB3 TM6SF1 TMEM44 TREH TUBA8 UBL7 VAMP1 WIF1 WNK4

Column: NIHMS1734801-supplement-1734801_Supp_table.xlsx-5B-Int1
Caption: at WiCell confirmed normal karyotype of all donor lines. Donor meta-data are included in **Supplementary Table 1A**
Genes (130): A4GALT ACRBP ADA ADAMTS12 ADGRG3 ADGRG6 ADH7 ADTRP AKAP5 ANKRD2 AREG ARHGAP22 ARID3C ASCL2 ATP12A ATP4B AURKC B3GNT7 BACE2 BFSP1 CABP4 CALCA CCDC63 CCNE1 CD28 CDH7 CHODL CHRM2 CHRNA2 CKLF CLDN6 CLIC1 CLIC3 COLEC11 CORT CRHBP CTF1 DLEC1 DMP1 DMRT2 DNMT3L DPH1 ELFN1 EYA4 FAM221A FAM221B FGF11 GDF5 GLI2 GP5 GPR151 GRIN2C GRIN2D GRIN3A HPSE HTRA4 IFI35 IL1R1 IL34 IL5 ITPRIPL1 KCNA3 KIF12 KLC3 KLF5 KRTCAP3 LGALS1 LYPD6B MAFB MAMSTR MKX MME MYO16 MYPN NMBR NOS1 NPPC NPY OLFM3 OSM OXTR PAPPA2 PATL2 PCDH18 PCDHGA9 PDE1A PDE6A PRSS57 PRSS8 PTGER3 PTPN22 RAB3B RANBP3L RBP4 RLN1 SEC14L4 SERPINE1 SFRP1 SFRP2 SIT1 SLC16A14 SLC22A7 SLC7A3 SOWAHB SOX1 SOX6 SPATA32 SPIN4 SST ST6GALNAC2 STPG2 SYT8 TAF4B THSD7A TMEM154 TMEM184A TMEM200B TMEM238 TMEM255B TMPRSS9 TRAF1 TYMP UCP3 UPK2 VGF VPREB3 VSIG8 VWA7 WNT2 XIRP2

Column: NIHMS1734801-supplement-1734801_Supp_table.xlsx-5B-Int10
Caption: at WiCell confirmed normal karyotype of all donor lines. Donor meta-data are included in **Supplementary Table 1A**
Genes (133): ACKR2 ADRA1B AKAIN1 AMH AP1M2 AQP5 AQP6 ARL14 ASIC4 ATP12A BARD1 BCAR3 BLOC1S3 CBLN2 CCER2 CCM2L CHRNA5 CHTF18 CLNK COL15A1 COL24A1 COL6A3 CRH CRISPLD2 CRLF1 CXCL14 CYP1B1 DCAF12L2 DLX2 DMBT1 DOK3 DPPA4 DUSP5 DUSP9 EGFR ELFN1 EXO1 FAM163A FGD3 FGF16 FPR2 GALNT14 GJD2 GPR176 GRHL3 GRPR GZMM HCRTR2 HHIPL1 HOXD1 HSPB2 HTR3A HTR3B ICAM4 IGF1 IL20RA IL21 IL22RA1 IP6K3 JCHAIN KCNE4 KIT KLHL40 KLRG1 KRT79 MAEL MAGEA10 MKRN2OS MYBPC1 MYH7B MYL1 MYOM3 NANOS2 NME8 NPAS1 NPY1R NR2E1 NR3C2 NRTN NT5C1A NTMT2 NTN4 NUDT12 OGG1 OPN4 PARP14 PDE5A PENK PGLYRP2 PI15 PLXDC1 PNOC POPDC3 POU3F4 PPM1J PROX1 PTGS1 PTHLH PTPN22 PYGM RAG1 RBPMS2 REPS2 RGS12 RNF180 RNF39 RP1L1 SALL1 SAPCD1 SCARA3 SCGN SHF SHISA8 SLC1A7 SLC3A1 SLC6A14 STAT4 SYNPR SYPL2 TCEAL7 TECTA TIAM1 TIGD3 TMEM202 TMEM51 TPBG TRIM42 USP28 UTS2R VIP WNT16 WNT5B ZBTB16

Column: NIHMS1734801-supplement-1734801_Supp_table.xlsx-5B-Int11
Caption: at WiCell confirmed normal karyotype of all donor lines. Donor meta-data are included in **Supplementary Table 1A**
Genes (136): ACKR2 ADAMTS3 ADAMTSL1 AMOT AQP5 ARL4D ASCL2 ASPH ATP12A BAIAP2L2 BCHE C1QTNF1 CARD10 CENPM CHRNA7 CHSY3 CLDN1 CLDN3 CNR1 COL14A1 COL6A3 CPLX3 CRH CRTAC1 CXCL14 DCXR DHRS11 DIO2 DMP1 EEPD1 EGLN3 EPHA3 ERBB4 FGF18 FMO1 FREM1 FRMD7 FUT9 GAD1 GALNTL6 GARIN2 GLIS3 GOLM1 GPR6 GXYLT2 HHATL HIC1 HPSE HTR2A IBSP IL11 IL12RB2 IL2RA ITGAX KCNQ5 KCNS3 KCTD12 KLB KLHL41 KRT1 KRT73 LAMC2 LOXL4 MAF MAMDC2 MANEA MCC MEI1 MYH13 MYH8 MYOM2 NANOS3 NECTIN4 NEIL1 NETO1 NGF NHS NRG4 NTN4 NUGGC OGFRL1 PARD6B PAX3 PAX6 PCDHA4 PCDHA8 PGF PGM5 PIEZO2 PIP5K1B PKN3 PLA2R1 PLEKHD1 PNLDC1 PPP1R37 PPP1R3B PTCH1 RBP3 RGS6 RGS7BP RSPH6A SAPCD1 SCRG1 SEMA3C SGCD SHB SIAH3 SLC26A3 SLC2A13 SLC9B1 SP7 SP8 SP9 SPTSSB SYCE2 SYPL2 TBC1D8B TBX2 TEAD4 TGM6 TIPE3 TMEM220 TMEM240 TMEM45A TRIM62 TRPM1 TSHR UNC5CL UPB1 UTS2R VAX2 VWC2 WDR72 WNT2B WNT5A ZSCAN25

Column: NIHMS1734801-supplement-1734801_Supp_table.xlsx-5B-Int12
Caption: at WiCell confirmed normal karyotype of all donor lines. Donor meta-data are included in **Supplementary Table 1A**
Genes (140): ADARB2 ADRA1A ADRA1B AGTR2 APBB1IP ARHGAP24 ASB18 ASIC4 B3GALT4 BHLHE22 BMP3 C1QTNF1 CACNG7 CARD11 CD34 CD96 CHRNA7 CLNK CNR1 COL10A1 COL14A1 CPLX3 CRTAC1 CTNNA3 CTRB1 CUZD1 CXCL14 CXCL5 DEPTOR DNAH2 DPEP2 EGLN3 EHD2 ELMOD1 EMID1 EPGN F2RL3 FADS6 FBN1 FFAR1 FMO1 FREM2 FUT2 GAD2 GALNTL6 GIPC2 GPR63 GRIK2 GRXCR2 HAS2 HES7 HPN HSPB2 HTR3A HTR3B IGSF11 IL20RA IL27 IL27RA ITGB5 JAM2 KCNIP1 KCNK9 KCNQ4 KLF14 KRT79 LEFTY2 LRP12 LTBP1 MAGEA10 MKRN2OS MKRN3 MMP17 MORC1 MYH8 NDNF NDP NECAB1 NECTIN1 NECTIN4 NEK2 NFIX NGF NPAS1 NR2E1 NR2F2 NRTN NT5C1A OGFRL1 OPN1SW PARM1 PCDH18 PCDH8 PCDHA1 PCDHA6 POPDC3 PPP1R3B PRDM9 PRSS8 PTGFRN PTPRM PTPRT RAMP1 RELN RGS12 RRH RSPH6A RXFP1 SEC31B SEMA3C SHISA9 SLC67A2 SP8 SPATA3 SPHK1 SPTSSB STAC TARBP1 TBC1D30 TBC1D8B TBX20 TIPE3 TKTL1 TMEM132E TMEM202 TRAF3IP2 TRIM42 TSPAN5 TXLNB TYRP1 UNG UPRT UTS2R VEGFC VSIG8 ZBTB16 ZBTB37 ZHX3 ZMAT4 ZSCAN25

Column: NIHMS1734801-supplement-1734801_Supp_table.xlsx-5B-Int13
Caption: at WiCell confirmed normal karyotype of all donor lines. Donor meta-data are included in **Supplementary Table 1A**
Genes (138): A2M ADAMTS8 AKAP5 ALK ALPK3 ANKRD7 ARHGEF37 ARHGEF6 BAIAP2L2 BEST2 BMP5 CABP5 CCDC68 CCR10 CENPP CEP72 CHST5 CHST7 CITED4 CLIC3 CLRN2 CNGA4 COL4A4 COL5A2 CORO6 CPS1 CRADD CREB3L3 CRISPLD1 CXCL5 EDARADD EFCAB6 FAM124B FER1L5 FGF9 FRMPD4 FUT4 GAB3 GABRG3 GAD1 GAD2 GLT1D1 GPR52 GRIK1 GTSF1 GXYLT2 HAPLN1 HHAT ID2 IGSF11 IL20RA ISM1 KCNK9 KCNMB2 KCNQ4 KCNS3 KCTD16 KLHL33 LAMP5 LCT LEFTY1 LHX6 LIPC LRAT LRRC17 MCTP2 MGLL MKX MME MPZL3 MRGPRF MYH1 MYH13 MYH4 MYH8 MYO16 MYO5B NAALAD2 NAIF1 NEK2 NEMP1 NGF NKX2-1 NMBR NPR3 NUP210L NXPH1 NXPH2 NYX OCA2 OTOGL PAPOLB PCDHA4 PDE11A PGK2 PRKD1 PTPRT RASSF3 RNF17 RTN4RL2 SCRG1 SEBOX SERPINI1 SERTM1 SH3RF3 SLC17A4 SLC24A1 SLC2A13 SLC2A9 SLC5A12 SLC6A1 SMC1B SNAI2 SNX31 SP9 SPRY4 STAB2 STC2 STYXL1 SYCE1 TAS1R1 TBATA TBC1D30 TMEM150B TMEM45B TNNT1 TRABD2B TRIM42 UBOX5 UCK2 VWA5A VWA7 WDFY2 WIF1 ZBTB3 ZFYVE9 ZMAT4 ZPBP

Column: NIHMS1734801-supplement-1734801_Supp_table.xlsx-5B-Int14
Caption: at WiCell confirmed normal karyotype of all donor lines. Donor meta-data are included in **Supplementary Table 1A**
Genes (143): ADAMTS13 ADAMTS17 ADAMTS7 ADCY1 ADPRHL1 ADRA1A AKAIN1 AKAP5 ALK ANGPTL3 APOH AQP9 ARHGEF37 ARID5A ATP12A ATRNL1 BAIAP2L2 BMP3 CABP5 CCDC152 CDCA7 CEMIP CHRNA1 CHRNA5 CHST7 CITED4 COL4A4 CORO6 CPLX3 CRISPLD1 CXCL5 CYP27B1 DDR2 DISP3 DSCAML1 EEPD1 ENPEP ETV4 F2RL3 FAM221B FGF16 FGF9 FMO1 FST GABRD GAD1 GAD2 GDA GFRAL GLYCTK GPR6 GPR63 HAPLN1 HOMER2 HPN IBSP IGSF11 IKZF3 IL13RA2 IL20RA ITGBL1 JAM2 KCNG1 KCTD6 KIT KLF14 KLHL3 LAMP5 LEFTY2 LMO2 LSP1 LTBP2 MEI1 MGLL MIA MMP17 MORC1 MPDZ MPPED1 MS4A15 MYH4 MYLK4 MYO3B NEUROD4 NFIB NFIX NGF NMRK2 NPY NTN5 NYAP2 PCDHGC5 PDE11A PDE6C PDGFRL PI15 PLCH2 PLEKHN1 PNOC POLE2 POPDC3 PPP1R3B PRDM9 PSMB11 PTCHD4 PTH2 PTPRM PYCR1 RAG2 RAPSN RASL11A RGS7BP RGSL1 RIMBP2 RNF207 RORA SALL4 SEC16B SEMA3C SEMA5A SH3RF3 SLC16A10 SLC25A41 SLC35D3 SLC6A1 SP8 SP9 SPHK1 STAB2 SULT1E1 SV2C TGM3 TIPE3 TLR9 TMEM150B TMPRSS7 TNFRSF13C TNNT1 TOX3 VSIG8 VWA5A WT1 ZAR1L

Column: NIHMS1734801-supplement-1734801_Supp_table.xlsx-5B-Int15
Caption: at WiCell confirmed normal karyotype of all donor lines. Donor meta-data are included in **Supplementary Table 1A**
Genes (133): ACCS ACTC1 ADAMTS13 ADAMTS17 ADRA1A AHRR ALG12 ARHGAP4 ARL10 ATP4A AVIL BMP3 CACNG8 CCL22 CEP128 CHRNA7 CHST7 CLRN1 CLRN2 CORO6 COX6A2 CPLX3 CRISPLD1 CYP11A1 DCXR DDI2 DDR2 DISP3 DLX2 DPF3 DRC5 DSC1 DYDC2 EGFR ERICH6 ERRFI1 EVC2 EYA4 FGF3 FGF5 FHL3 FMN1 FMO1 FRK GABRR2 GAD1 GADD45G GFPT2 GK5 GLP2R GLYCTK GRXCR2 GUCA2A HAPLN1 HENMT1 HTR3B HTR4 ICOS IDO2 IFIH1 IL36R KCNA3 KCNJ4 KCNK6 KCTD21 KIT LAMP5 LEFTY2 LPIN3 LRRD1 LZTS1 MCIDAS MDH1B MED18 MEI4 MME MPZL3 MRGPRF MYADML2 MYO3B NAALAD2 NAPSA NAT8 NDNF NEB NECTIN4 NGF NOXRED1 NR2E1 NXPH1 NYX OVOL2 OXTR PCDHB2 PDE11A PLVAP PNOC PROCA1 PRSS38 PRTN3 PSMB11 PTPN18 PTPN20 PTPN7 RELN RNF207 RNLS RPP40 RUNX2 RXFP1 SEC16B SHC4 SKAP1 SLAMF9 SLC25A47 SLC4A11 SLC6A1 SOWAHB SPHK1 SPRY1 SV2C SYPL2 TAP1 THRSP TM6SF2 TMEM116 TNNT1 TOP3A TRPV6 TWF2 WFDC2 WFIKKN2 ZFP42

Column: NIHMS1734801-supplement-1734801_Supp_table.xlsx-5B-Int16
Caption: at WiCell confirmed normal karyotype of all donor lines. Donor meta-data are included in **Supplementary Table 1A**
Genes (123): AANAT ABCA6 ADAMTS17 ADCY1 ADGRD1 ADPRHL1 ADRA1A AHRR ALK APBB1IP APOC4 ARTN ASCL1 ATP12A BAIAP2L2 C1QTNF1 CALHM2 CATSPERD CCDC158 CCDC57 CCL17 CD7 CD96 CFB CHRNA7 CHST7 CLDN1 CLDN6 CNDP1 CPLX3 CRISPLD1 CXCL14 CYP11A1 CYP2S1 DDR2 EEPD1 EGFR ERBB4 ETV4 EYA4 F12 FAM229A FGF13 FMO1 FREM2 FRMPD4 FUT2 GAD1 GAD2 GFPT2 GMNC GNAT3 GPR63 GPRC5C GPSM3 GRIK1 GRXCR2 GTSE1 HAPLN1 HES7 HTR3A HTR3B IGSF11 IL12RB2 IL20RA KCTD6 KIT LAMP5 LGR5 LMO2 LRP12 LTBP1 MATN3 MESP1 MPDZ MPPED1 MROH8 MYO3B NCF4 NDNF NFIX NPTXR NR2E1 NYAP2 NYX OPN1MW PARP14 PDE11A PIGR PIGW PIP5K1B PKDREJ PNOC PPM1J PPP1R3B PRR11 PRTN3 PTPRM PTPRT QRFPR RASL11A RASSF2 RELN RNF207 RUNX2 RXFP1 SEMA3C SEMA3E SLAMF1 SLC6A1 SYPL2 TAP1 TARBP1 TICAM2 TIGD4 TIPE3 TLR7 TNNT1 TRIM42 TRIM6 VRK1 VSIG8 ZMAT4

Column: NIHMS1734801-supplement-1734801_Supp_table.xlsx-5B-Int2
Caption: at WiCell confirmed normal karyotype of all donor lines. Donor meta-data are included in **Supplementary Table 1A**
Genes (141): A4GALT ACOX2 ACTC1 AHRR AKAIN1 ALDH3A1 ANGPTL1 ANGPTL3 ANKLE1 ARHGEF3 ARX B3GNT8 C1QTNF1 C1QTNF7 CAV3 CCDC178 CCNA1 CCR10 CDC42EP5 CDCA7 CDH13 CDK15 CFAP57 CFAP58 CHRNA2 CIMAP2 CIMIP2B CNGA2 COL19A1 CPN1 CRHBP CRYBA2 CUZD1 CXCR4 CYP26A1 DAPK3 DISC1 DMRT2 DSC3 DYNLT4 ELFN1 ERICH4 EYA1 FGD3 FGF11 FGG FOXO3 GAS2L2 GDF10 GDF6 GJD3 GNA14 GRIN3A GRM1 GTSF1L HAAO HAPLN3 HPN HPSE HSD17B2 HSF4 IFIT2 IGFBP4 KCNMB2 KCTD8 KERA LAYN LCT LENEP LGALS1 LHX6 LPIN3 LYPD6 LYPD6B LYZL4 MAFB MAMSTR MGMT MKX MME MMP13 MSTN MYH1 MYH13 MYH4 NETO1 NME9 NPPC NXPH1 OPRD1 PAPPA PCDHB2 PIK3R6 POSTN PPP1R36 PPP3R2 PRRG4 PRSS8 PTGS1 PTPN20 PVALB PXDC1 RAB3B RBP4 RELN RPP25 RXFP3 S1PR3 SATB1 SBSPON SH2D2A SHISA6 SLA SLC12A8 SLC17A3 SNTN SP9 SPACA9 SPATA17 SPHK1 SPNS3 SRPX2 SST SSTR1 STAC2 STOML3 SYNPR TEKT3 TFAP4 TMEM132C TMEM232 TMEM89 TMPRSS9 TNFRSF9 TPTE TRHDE TRIM71 TRPC6 UTRN VGLL3 WDR38

Column: NIHMS1734801-supplement-1734801_Supp_table.xlsx-5B-Int4
Caption: at WiCell confirmed normal karyotype of all donor lines. Donor meta-data are included in **Supplementary Table 1A**
Genes (104): ABHD18 ACKR5 APOL6 ARTN ARX ASB18 AURKC BHLHA15 BTN2A2 C1QTNF1 CABP2 CCBE1 CCDC178 CCR2 CDCP1 CENPH CETN1 CFB CHRNA2 CHRNB1 CLDN19 CMKLR2 CNN1 COL5A2 COLEC11 CRACR2A CRYGA CXCR3 CYP26A1 CYP26C1 DCAF12L2 DIO3 DNAJC16 DOK7 DRAM1 DSG3 DYRK3 ELFN1 EYA1 FHIP1A FOXF1 GDF5 GP5 GPAT3 GPSM3 GRK1 HTR2B KCNA10 KCNE3 KCNN4 KRT81 LRRC17 LRRC39 LRRN4CL LYPD6 MAP3K6 METTL24 MGAM MMP7 MYBPC3 MYH13 MYH4 MYH8 NEMP2 NFKBIE OAS3 OSCAR OTOGL P3H2 PALB2 PALM3 PDE6A PDE6C PKN3 PPP3R2 PTGER3 RAB20 RBP4 RFX8 RGSL1 RNF39 RSPH6A SATB1 SCARF2 SERPINE1 SH2D2A SH2D4A SLC2A10 SOX6 SSTR1 STXBP6 STYK1 TAS1R1 TBC1D10C TERB1 TGM3 TINAG TMEM213 TMEM236 TNNT3 TRIB3 TRIM31 TRIM42 UBE2T

Column: NIHMS1734801-supplement-1734801_Supp_table.xlsx-5B-Int5
Caption: at WiCell confirmed normal karyotype of all donor lines. Donor meta-data are included in **Supplementary Table 1A**
Genes (132): ABAT ADAM12 ADAMTS18 ADARB2 ADTRP AGBL1 ANKRD7 ARHGEF6 ARL4C ASCL4 BAIAP2L2 BMP3 CACNA1F CADPS2 CALCA CARD11 CAV3 CCK CILP2 CLRN1 CNR1 CNTNAP2 COL14A1 COL19A1 COL25A1 CPLX2 CRYBA2 CYP26C1 DIO2 DLX5 DYDC2 DYSF ELL2 ELMO1 EPS8 FBLN7 FGD3 FGF1 FGF5 FKBP6 FMN1 FREM1 FRMD7 GABRR1 GAD1 GAS2L3 GNG4 GRHL3 HSF4 IBSP ID2 IGF1 IL17RE IMPDH1 JHY KCNA5 KCND1 KCNH1 KCNIP1 KCTD12 KCTD16 KLK7 KRT73 LMOD3 LRRC17 LRRC38 LTB LTBP2 MAF MEGF10 MGAM MGLL MUC5AC MYH13 NEB NECAB1 NECAB2 NETO1 NPAS1 NR1H4 NRG4 NRK OSBPL8 P2RY1 PCDHB5 PCDHGA9 PCLO PDE5A PHF20L1 PPP1R3G PROK2 PRSS23 PRSS27 PSMA8 RGS10 RGS8 RNF39 ROR1 S100A4 SCML4 SEMA3C SERPINI1 SFN SLC12A3 SLC13A1 SLC17A8 SLC1A7 SLC22A13 SLC22A23 SLC2A13 SLC35G1 SLC38A8 SLC44A5 SLC68A1 SMC1B SNAI2 SNX31 SOST SP8 STBD1 SUCNR1 SYT6 TERB1 TNFRSF17 TPTE UBASH3B VDR VPREB3 WDR27 WIF1 WNT5A ZP1

Column: NIHMS1734801-supplement-1734801_Supp_table.xlsx-5B-Int6
Caption: at WiCell confirmed normal karyotype of all donor lines. Donor meta-data are included in **Supplementary Table 1A**
Genes (136): ADARB2 ADGRG3 ADRA1B APOH AQP5 AQP6 ASB18 ATP1B4 CACNG7 CARD11 CCDC85C CCK CD46 CD8A CDCP1 CDT1 CENPA CHRNA5 CITED4 CLNK CLRN1 CNGB3 CNR1 COL14A1 CPLX2 CRH CXCL14 CYP4B1 DHRS7C DLX1 DLX2 DOK7 EDN3 EGLN3 ENHO ERICH5 FAM163A FAM229A FANCA FANCF FGF1 FKBP6 FREM1 FRMD7 FUT2 FUT4 GALNT18 GCNT4 GK2 GNG4 GPRC6A GRIN3B GRPR GRXCR2 HOPX HOXD1 HRH2 HSPB6 HTR3A HTR3B HTR6 HTRA1 IGF1 IRF6 JAM2 KCNG4 KCNIP1 KIT KLHL38 KLRG1 KRT40 KRT73 KRT81 L3MBTL4 LANCL3 LINGO4 LTB LTBP2 MACC1 MBD3L1 MYBPC1 MYO7B NECAB1 NEURL2 NPAS1 NPAS3 NPY5R NRIP3 NRK OPN4 PCDH20 PDE11A PLPPR1 PLPPR5 PNOC PPM1J PROX1 PSAPL1 PSMA8 PTGDR2 PWWP2B RBM46 RFX8 RGN RGS12 RGS8 RHBG RILP RIPK2 RWDD3 SEL1L3 SEMA3C SHISA8 SHISA9 SLC16A8 SLC35F2 SLC3A1 SLC44A5 SNTG1 SORCS2 SP8 SPX STC2 SYTL5 TBC1D8B TCP11L1 TIPE3 TRAF3IP3 TUBA8 UBASH3B USP28 VDR VIP WNT5A WNT5B ZBTB16

Column: NIHMS1734801-supplement-1734801_Supp_table.xlsx-5B-Int7
Caption: at WiCell confirmed normal karyotype of all donor lines. Donor meta-data are included in **Supplementary Table 1A**
Genes (131): A4GALT ACOXL ADARB2 ANKRD1 AQP5 ASB14 ASCL3 ATOH8 BEND4 BMP3 BPIFB6 CADPS2 CCDC178 CCDC85C CDC42EP5 CELA2A CHRNA5 CLDN19 CLNK CLRN2 CNN1 CNR1 COL19A1 COL25A1 CPNE2 CPNE5 CRABP1 CRYBB1 CXCL14 CYP19A1 DHRS7C DLX2 DYDC2 DYSF ECT2L EGLN3 EPGN ERICH5 ETV2 EVA1C FERMT1 FGF1 FGF11 GABRR1 GDF6 GFRAL GLDN GLI1 GP2 GRHL3 GRIP1 GYS2 HMGB4 HOXD1 HPDL HRH2 HSD11B1 HTR3A HTR3B IGF1 IKZF3 INHBE ISM1 KCNJ14 KCNQ4 KCTD16 KISS1R KLHL14 KRT28 KRT73 LGALS12 LHCGR LRRC17 MAGEB16 MEGF10 MNS1 MROH2B MSS51 MYO7B NAT2 NEB NECAB1 NECAB2 NETO1 NHS NKX2-6 NPAS1 NPAS3 NPY2R OTOP3 P2RY1 PCDHA6 PDE5A PKD1L2 POLE PSMA8 PTGER3 PTPN20 PTPN7 RAG1 RARRES1 RGS12 RHBG RIMS4 ROR2 SCGB1A1 SELP SLC13A1 SLC22A13 SLC44A5 SLC6A14 SLC7A14 SNAI2 SPATA32 SPX STC2 STK32A SYNPR SYT6 TG TIGD4 TIPE3 TMEM45A TNC TRIM10 USP9Y VWA7 WIF1 WNT7A ZBTB16 ZSCAN25

Column: NIHMS1734801-supplement-1734801_Supp_table.xlsx-5B-Int8
Caption: at WiCell confirmed normal karyotype of all donor lines. Donor meta-data are included in **Supplementary Table 1A**
Genes (142): AADAT ACE2 ADARB2 ARHGEF37 ASB18 ATP1B4 BCO2 BDKRB1 BMP3 CADPS2 CCDC178 CCK CCR6 CDC42EP5 CHRNA7 CILP2 CIMAP2 CLNK CLRN1 CNR1 COL14A1 COL19A1 COL25A1 CPLX2 CPNE5 CSRP2 CTSE CXCL14 CYP11A1 CYP19A1 DLX5 DOK7 ENPP3 EPS8 ESRRB EXD1 FABP12 FER1L5 FGF11 FGF16 FGF22 FGF5 FREM1 FXYD6 G0S2 GABRR1 GDF6 GPR63 GPRIN3 GRHL3 GRIP1 GYS2 HHIPL1 HRH2 HSD11B1 HYAL3 ICOS IGF1 IL2RA IRF6 ITGA2B KCNMB2 KLHL14 KLHL38 KRT13 KRT73 LIX1 LPIN3 MAGEB16 MARK4 MEGF10 MEI1 MESP1 METTL24 MOV10L1 MSANTD1 MUC5B MYBPH MYOZ3 NAT1 NDNF NEB NECAB1 NECAB2 NETO1 NEUROG3 NPAS1 P2RX3 P2RY1 PAPLN PDE11A PDE3A PDE5A PKD2L1 PRR32 PRSS41 PTGER2 PYCR1 QRFPR RAB42 RAB44 RAD51AP2 RARRES1 RASEF REM1 RFX8 RGS12 RNF148 RWDD3 SCGB1A1 SCX SERPINI1 SGCD SIAH3 SLC25A43 SLC44A5 SLC6A12 SNCA SNX31 SPATS1 SPX ST6GALNAC1 STRIP2 SYCE1 SYNPR SYT6 TBXA2R TGFB2 TMEM150B TMEM196 TMEM45A TSKS TYMP UBASH3B UPRT VAV2 VSTM2A VSX2 WDR89 WIF1 XCR1 ZDHHC22

Column: NIHMS1734801-supplement-1734801_Supp_table.xlsx-5B-Int9
Caption: at WiCell confirmed normal karyotype of all donor lines. Donor meta-data are included in **Supplementary Table 1A**
Genes (143): ACAD10 ADPRHL1 AIM2 AQP5 ARHGAP22 ARR3 ASIC4 CACNG8 CALR3 CBLN2 CCBE1 CCDC85C CCNE1 CENPA CEP76 CHAT CHRNB4 CILP2 CKMT2 CLEC1A CLSTN2 COL24A1 COL26A1 CREB3L3 CRISPLD2 DLL3 DMC1 DNMT3B DPPA2 EGFR EHHADH ELFN1 EQTN ERICH5 ESPL1 FAM131C FAM53B FER1L5 FLT3 FRMPD1 GJD2 GLB1L2 GLIS3 GLRA2 GMNC GP2 GPD1 GPR156 GPR162 GPR176 GREM1 GRPR GSTM4 HCRTR2 HHATL HNF4G HPSE HTR3A IGF1 IGFBP5 KCNAB3 KCNG4 KLHL40 KRT5 LEFTY1 LGR5 LINGO4 MBTPS2 MMRN1 MNMIP1 MROH9 MTR MUC5AC MYBPC1 MYH7B MYL1 NGF NLE1 NPAS1 NR2E1 NR3C2 NYX OPN4 OPRM1 OSTF1 OVOL2 OXTR PCDHB13 PDE5A PDGFRA PENK PIGR PKD2L1 PLEKHF1 PROCA1 PROSER2 PSD4 PTH2 PTHLH PTPN22 PVALB RAG2 RBM38 REL RSPO2 RSPO4 SACK1G SALL1 SARDH SCARF2 SCN7A SEMA5B SGCG SHISA6 SHISA8 SLC18A3 SLC22A4 SLC5A7 SP7 SSTR4 TAF6L TBC1D10C TCAP TIAM1 TICRR TM6SF2 TMCO4 TMEM45B TMPRSS4 TNFRSF11B TPBGL TRDN TRIM42 UAP1L1 UNG UPRT VIP WDR27 WNT10A WNT16 WNT5B WNT7A XIRP2

Column: NIHMS1734801-supplement-1734801_Supp_table.xlsx-5B-Lateral_Neuroblasts_1
Caption: at WiCell confirmed normal karyotype of all donor lines. Donor meta-data are included in **Supplementary Table 1A**
Genes (111): ACP7 AGXT AKNAD1 ARID3C ATP6V0A4 B3GNT5 BARHL2 BHLHE23 BLK BMP7 C1QL1 CBX2 CCDC187 CCDC73 CCT6B CD70 CHRDL2 CIMIP2A CR2 CRABP1 CRABP2 CRB1 DCX DDAH2 DENND2C DRAXIN EBF1 EBF3 ERG ESYT1 EVX1 FAM217A FAM227B FAM229A FBLIM1 FIGNL2 FOXC2 FOXF1 FSCN2 FZD8 GEN1 GFRA3 GPC2 GREB1 IGFBPL1 ISLR2 ITPRIP KCP LAT LHX9 LLGL2 LPIN3 MAB21L2 MBNL3 MEOX2 MROH9 NMRK2 NR5A2 OAS3 OCM OLIG3 ONECUT1 ONECUT2 OTOP3 PAPPA2 PATE2 PCTP PIGR PITX2 PKD1L2 PLEKHD1 POU4F1 PPP1R18 PRSS57 PTGIR PTPN7 RAD51B RBP1 REM2 ROR2 SALL3 SALL4 SCARF1 SERPINA11 SHOX2 SLC25A43 SLC30A2 SLCO5A1 SNCG SOX11 SPHK1 SPNS3 SPSB4 TBC1D10C TCF7L2 TFAP2A TFAP2B TFAP2D TIMD4 TNFRSF4 TNNT3 TREH TRIM10 TRIM15 TRIM67 TRIP10 TRIP13 TRPM1 ZFP41 ZFP42 ZMYND15

Column: NIHMS1734801-supplement-1734801_Supp_table.xlsx-5B-Lateral_Neuroblasts_2
Caption: at WiCell confirmed normal karyotype of all donor lines. Donor meta-data are included in **Supplementary Table 1A**
Genes (131): AADAC AADACL2 ADH4 AGXT2 AIM2 AIRE AKNAD1 ALPK3 AMBN AMH ANKLE1 ASCL4 BARHL1 BARHL2 BHLHE23 BNC1 BPIFA2 C1QL1 CACNA1F CCDC178 CES4A CHRND CLDN17 CLDN19 CLEC3A CLEC4F CLEC7A CNGB3 CPS1 CTSE DKK1 DSG3 DYDC1 EBF3 EMX2 FAM227B FCGBP FER1L5 FOXB1 FOXD2 G6PC2 GFRA3 GLIPR1L2 GPHB5 GPRC6A GPX5 GRAP2 GRK1 GSDMA HABP2 HOXD13 ICOS IL21 IL5 IRF6 IRX1 IRX2 IRX3 KBTBD12 KNCN KRT5 LGALS12 LHX1 LHX5 MARCO MEFV MEX3A MLPH MMP25 MORN3 MROH2B MUC5B MYL2 MYLK4 MYOM3 MYOZ3 NHLH1 NKX3-2 NKX6-1 NLRP14 NT5C1B NUP210L NXPH4 OLIG3 OTOP2 PGK2 PHOX2A PITX2 PKHD1 PM20D1 POF1B PPP1R1C PRSS33 PRSS38 PRSS8 PSAPL1 PTPN7 RDH8 RP1L1 SIGLEC1 SLC17A2 SLC17A4 SLC18A1 SLC28A3 SLC5A9 SLC6A14 SOST SOX11 SOX4 SPATC1 STAP1 TEAD4 TECTA TG TGM7 TMEM139 TMEM225 TMEM239 TMPRSS13 TNFRSF8 TNFSF8 TOPAZ1 TRPV5 TTC24 TTLL8 UBASH3A UNCX USH2A VWA7 XIRP2 ZBTB12

Column: NIHMS1734801-supplement-1734801_Supp_table.xlsx-5B-Mature_oligodendrocytes_1
Caption: at WiCell confirmed normal karyotype of all donor lines. Donor meta-data are included in **Supplementary Table 1A**
Genes (132): ADAMTSL4 AFDN AGMO ANKUB1 ANLN APOD ASPA BEX3 CARMIL3 CARNS1 CD82 CDC42EP1 CDH19 CERS2 CLDN11 CLDN14 CMTM5 CNP CPM CRYAB CSRP1 DAPK2 DOCK5 EFHD1 EFNA1 EGR2 ELOVL1 ELOVL7 EMILIN2 ERBB3 ERMN EVI2A FA2H GALNT6 GAREM1 GATM GJB1 GJC2 GLTP GNA12 GNG8 GPR37 GRK2 GRK3 GSN HAPLN2 HIKESHI HOXA7 HOXB8 INSC INTS6L ITGB4 KCNK13 KCNK5 KMT5B KMT5C KNL1 LITAF LY6G6F MAL MBOAT1 MBP MIA2 MIGA2 MOBP MOG MRPL58 MYO1D MYRF NAXD NDRG1 NDUFAF8 NINJ2 NKX6-2 OLFML1 OPALIN PDE8A PDLIM2 PKD2L1 PLA2G4A PLEKHB1 PLEKHG3 PLEKHH1 PLIN3 PLLP PLP1 PLS1 PPP1R14A PRR5L PRRG1 PRUNE1 RAB7B RHOG RTKN2 S100A16 SACK1D SEC14L5 SELENOF SELENOH SELENOI SELENOK SELENOM SELENON SELENOO SELENOP SELENOS SELENOT SELENOW SLC34A3 SLC45A3 SLC5A11 SLPI SMCO3 SMTNL2 SNX33 SP7 SPOUT1 SRD5A1 TEPSIN TLL2 TMBIM1 TMEM125 TMEM278 TMEM63A TMEM98 TNFAIP6 TRIM59 TSPAN2 TST TTYH2 TWNK UNC5B

Column: NIHMS1734801-supplement-1734801_Supp_table.xlsx-5B-Mature_oligodendrocytes_2
Caption: at WiCell confirmed normal karyotype of all donor lines. Donor meta-data are included in **Supplementary Table 1A**
Genes (125): ACY3 AFDN AGMO AIF1L ANLN APOD ASPA BACE2 BEX3 CARMIL3 CARNS1 CASQ1 CLDN11 CLDN14 CMTM5 CNP CPM CTSK CYP27A1 DBNDD2 EFHD1 ELOVL1 ELOVL7 EMILIN2 ENPP6 ERMN ESRP1 FA2H FGFRL1 FRMD8 GAL3ST1 GAREM1 GAREM2 GATM GJB1 GJC2 GLTP GNG11 GNG8 GRK2 GSN HAPLN2 HIKESHI HOXA4 HOXB8 HOXB9 HOXD1 HOXD8 INSC INTS6L ITGB4 KCNK13 KCNK5 KLHL4 KLK6 KMT5B KMT5C LDLRAP1 LITAF LPCAT2 LY6G6D LY6G6F MAL MBOAT1 MBP MIA2 MIGA2 MOB3B MOBP MOG MRPL58 MYO1D MYO1E NAXD NDE1 NDRG1 NDUFAF8 NIPAL4 NPB OPN4 PDLIM2 PKD2L1 PLA2G4A PLIN3 PLLP PLP1 PMP22 PPP1R14A PRR5L PRRG1 RAB37 RAB7B RBPJL RHPN2 RTKN2 S100A16 S100B SEC14L5 SELENOF SELENOH SELENOI SELENOK SELENOM SELENON SELENOO SELENOP SELENOS SELENOT SELENOW SLC34A3 SLC45A3 SLC5A11 SLPI SMTNL2 SPOUT1 TLL2 TMBIM1 TMEM125 TMEM278 TMEM63A TMPRSS5 TNFRSF13C TST TTYH2 TWNK

Column: NIHMS1734801-supplement-1734801_Supp_table.xlsx-5B-Mature_oligodendrocytes_3
Caption: at WiCell confirmed normal karyotype of all donor lines. Donor meta-data are included in **Supplementary Table 1A**
Genes (131): ACY3 ADAMTSL4 AFDN AGMO AIF1L ANKUB1 ANLN APOD ARSG ASPA CARMIL3 CARNS1 CASQ1 CDC42EP1 CDH19 CERS2 CLDN11 CLDN14 CMTM5 CNP CPM CRYAB CYP27A1 DBNDD2 DOCK5 EFHD1 ELOVL1 ELOVL7 EMILIN2 ENPP6 ERMN ESRP1 EVI2A FA2H FGFRL1 FRMD8 GAL3ST1 GALNT6 GAREM1 GAREM2 GJB1 GJC2 GLTP GNG11 GNG8 GRK2 GRK3 GSN HAPLN2 HIKESHI HOXB8 HOXB9 HOXD1 HOXD8 INSC INTS6L ITGB4 KCNK13 KCNK5 KLHL4 KLK6 KMT5B KMT5C LDLRAP1 LITAF LY6G6F MAL MBOAT1 MBP MIA2 MIGA2 MOB3B MOBP MOG MRPL58 MYO1D NAXD NDE1 NDRG1 NDUFAF8 NIPAL4 PDLIM2 PKD2L1 PLA2G4A PLEKHF1 PLEKHH1 PLIN3 PLLP PLP1 PMP22 PPP1R14A PRR5L PRRG1 PRUNE1 RAB37 RAB7B RBPJL RTKN2 S100A16 S100B S1PR5 SEC14L5 SELENOF SELENOH SELENOI SELENOK SELENOM SELENON SELENOO SELENOP SELENOS SELENOT SELENOW SERPIND1 SH3TC2 SLC34A3 SLC45A3 SLC5A11 SLPI SMTNL2 SPOUT1 TLL2 TMBIM1 TMEM125 TMEM278 TMEM63A TMPRSS5 TNFAIP6 TST TTYH2 TWNK

Column: NIHMS1734801-supplement-1734801_Supp_table.xlsx-5B-Mature_oligodendrocytes_4
Caption: at WiCell confirmed normal karyotype of all donor lines. Donor meta-data are included in **Supplementary Table 1A**
Genes (134): ACY3 ADAMTSL4 AFDN AGMO AIF1L ANKUB1 ANLN APOD ARSG ASPA CARNS1 CCDC13 CD82 CDC42EP1 CDH19 CLDN11 CLDN14 CMTM5 CNP CPM CRYAB CSRP1 CTNNA3 CYP27A1 DBNDD2 DOCK5 EFHD1 ELOVL1 ERBB3 ERMN ESRP1 EVI2A FA2H FRMD8 GALNT6 GAREM1 GAREM2 GATM GJB1 GJC2 GLTP GNA12 GNG11 GNG8 GPR37 GRK2 GRK3 GSN HAPLN2 HIKESHI HOXA4 HOXA7 HOXB8 HOXB9 HOXD8 INSC INTS6L ITGB4 KCNK13 KCNK5 KLHL4 KMT5B KMT5C KNL1 LDLRAP1 LITAF LY6G6F MAL MIA2 MIGA2 MOBP MOG MRPL58 MYO1D NAXD NDRG1 NDUFAF8 NINJ2 NIPAL4 NKX6-2 OLFML1 OPALIN OPN4 PDE8A PDLIM2 PKD2L1 PLEKHH1 PLIN3 PLLP PLP1 PLS1 PMP22 PPP1R14A PRR5L PRRG1 PRUNE1 RBPJL RHOG S100A16 S1PR5 SEC14L5 SELENOF SELENOH SELENOI SELENOK SELENOM SELENON SELENOO SELENOP SELENOS SELENOT SELENOW SERPIND1 SLC34A3 SLC45A3 SMCO3 SMTNL2 SNX33 SPOUT1 TEPSIN TLL2 TMBIM1 TMC6 TMEM125 TMEM278 TMEM63A TMEM98 TNFAIP6 TRIM59 TST TTYH2 TWNK UNC5B WFIKKN2

Column: NIHMS1734801-supplement-1734801_Supp_table.xlsx-5B-Mature_oligodendrocytes_5
Caption: at WiCell confirmed normal karyotype of all donor lines. Donor meta-data are included in **Supplementary Table 1A**
Genes (138): ADAMTSL4 AFDN ANKUB1 ANLN APOD ARHGEF10 ARSG ASPA ATP8B1 BEX3 CARMIL3 CCDC13 CD82 CDC42EP1 CDH19 CHDH CLDN11 CLDN14 CMTM5 CNP CPM CREB5 CRYAB CSRP1 DOCK5 EFHD1 ERBB3 ERMN EVI2A FA2H FADS6 FGFR2 GALNT6 GAMT GAREM1 GAREM2 GATM GJB1 GJC2 GJC3 GNA12 GNG11 GPR37 GRB14 GRK2 GRK3 HAPLN2 HCN2 HEPACAM HIKESHI HOXA4 HOXA7 HOXB8 HOXB9 HOXD8 IL33 INSC INTS6L ITGAD ITGB4 KCNK13 KMT5B KMT5C LAD1 LITAF MAG MAL MIA2 MIGA2 MOG MRPL58 MYO1D MYRF NAXD NDRG1 NDUFAF8 NINJ2 NKX6-2 NPSR1 OLFML1 OPALIN PDE8A PDLIM2 PEX5L PHLDB1 PKD2L1 PLEKHF1 PLEKHG3 PLEKHH1 PLLP PLP1 PLS1 PPFIBP2 PPP1R14A PRR5L PRUNE1 PTGDS QDPR RHOG S100A16 S1PR5 SEC14L5 SELENOF SELENOH SELENOI SELENOK SELENOM SELENON SELENOO SELENOP SELENOS SELENOT SELENOW SERPIND1 SH3TC2 SMCO3 SNX33 SOX10 SPOUT1 TEPSIN TLL2 TMBIM1 TMEM125 TMEM278 TMEM63A TMEM98 TMOD1 TNFAIP6 TNNI1 TPRN TRIM59 TSPAN2 TST TTYH2 TUBB4A TWNK UNC5B XAF1

Column: NIHMS1734801-supplement-1734801_Supp_table.xlsx-5B-Mature_oligodendrocytes_6
Caption: at WiCell confirmed normal karyotype of all donor lines. Donor meta-data are included in **Supplementary Table 1A**
Genes (137): ADAMTSL4 AEBP1 AFDN AIF1L ANKUB1 ANLN ARHGEF10 ARSG ASPA BCHE BPIFB6 CABP2 CARMIL3 CCP110 CD82 CDC42EP1 CDH19 CHDH CLDN11 CNP CPM CREB5 CRYAB CSRP1 DAAM2 DESI1 DOCK10 DOCK5 EFHD1 ERBIN ERMN EVI2A FA2H FADS6 FGFR2 GAB1 GABRR2 GALNT6 GAREM1 GATM GJC3 GNA12 GNG11 GPR37 GPT HAPLN2 HEG1 HEPACAM HIKESHI HOXD8 IL17RB IL1RAP IL33 INSC INTS6L ITGB4 KCNK13 KMT5C LAD1 LEFTY2 LITAF MAL MEGF10 MOG MRPL58 MYRF NAXD NDRG1 NDUFAF8 NINJ2 NKX6-2 NMRAL1 NPSR1 OLFML1 OPALIN PCOLCE2 PCTP PDE8A PEX5L PHGDH PKD2L1 PLEKHB1 PLEKHG3 PLEKHH1 PLLP PLS1 PPFIBP2 PPP1R14A PRR5L PRRG1 PSTPIP2 PTGDS QDPR RASSF2 RHOG RNF43 S100A16 S1PR5 SEC14L5 SELENOF SELENOH SELENOK SELENOM SELENOP SELENOS SELENOT SELENOW SERPIND1 SLAIN1 SLC34A3 SLC44A1 SLC6A9 SMCO3 SNX33 SOX10 SPOUT1 SVEP1 TFEB TIRAP TLL2 TMBIM1 TMEM144 TMEM229A TMEM278 TMEM63A TMEM81 TMEM98 TNFAIP6 TNNI1 TRIM59 TST TTYH2 TUBB4A TWNK UNC5B WFIKKN2 XAF1

Column: NIHMS1734801-supplement-1734801_Supp_table.xlsx-5B-Medial_Neuroblasts
Caption: at WiCell confirmed normal karyotype of all donor lines. Donor meta-data are included in **Supplementary Table 1A**
Genes (132): ABCC12 ACER1 ADAMTS7 AKNA B3GNT5 BARHL1 BARHL2 BHLHE23 BLK CBX2 CHD7 CHMP4C CLEC7A CPB2 CXCR4 CXCR6 CYP27B1 DBX1 DCX DDAH2 DLL3 DMRTA2 DNASE1 DPEP1 DPF3 DRAXIN EBF1 EBF2 EBF3 EPB41 EPGN EPHA3 FOSL1 FOXA1 FOXA2 FSCN2 FST FUT2 GATA4 GNAT3 GPC2 GPR139 GPR20 GSC HELT HEPACAM2 HES6 HOXD13 HSPB7 IAPP IGF2BP1 IGFBPL1 IL21 INSM1 IQCJ IRX1 IRX3 JHY KCNK18 KLHL35 KRT13 KRT27 LIPC LMX1A MAB21L1 MDK MEX3A MFAP2 MFAP4 MFNG MIXL1 MSI1 MYBPC1 MYL2 MYOZ3 MYT1 NEUROD1 NEUROD4 NEUROG2 NEUROG3 NHLH1 NHLH2 NKX6-1 NPHS1 NUAK2 NXPH4 OLIG3 OTX2 PAH PALB2 PDZRN3 PHF21B PHOX2A PIPOX PITX2 POU3F4 PTGDR PXYLP1 QPRT RAB25 RCOR2 RND3 RSPO2 SCRT2 SCTR SERINC2 SH3BP2 SIRT6 SKA1 SLC10A6 SLCO5A1 SLPI SOX11 SOX4 STC2 SUCNR1 TBXA2R TCF12 TEAD2 TFAP2D TGIF2 TMEM207 TMEM82 TRAF4 TRPM1 TSPAN11 TYRP1 UHRF1 UNCX VEPH1 ZBTB12 ZBTB42
